Paper: PMC9702864 (part 2 of 2)
Gene lists read by software from the paper's tables and supplementary files (Rummagene). Names were converted to human gene symbols, whatever the organism studied; row order is not kept.

Column: 12985_2022_1930_MOESM3_ESM.xlsx-only_covid_down-gene_id
Caption: showed the highest upregulation in the COVID-19 cohort, followed by MRPL24 and MRPS12 (Fig. **3**)  Additional file 3. Table S3
Genes (728): SRRM2 CSNK2A2 ZZEF1 SLC18B1 ATAT1 CTBP1 ARHGAP17 PIGQ RBL2 NIBAN3 ZBTB7A MXD4 CCDC91 DYM ANKRD17 TFCP2 PIP5K1C ZNF800 EXOC4 SPIB PLEKHG1 PHF13 FBRSL1 ZSWIM9 MAT2A ZBTB11 STK24 NUTM2G UCP2 CHM GNA12 ZMYM6 EMC10 LENG9 SLC7A6OS DUSP16 PLCB2 ATXN7L3B PDZK1IP1 DTX4 TMEM168 TBCD ZFAT LLGL1 UBE3C ZNRF2 PDP1 FUBP3 WDR11 TXNDC16 SKI MED22 CLC TNF ZNF879 HCST KHSRP GNPTAB TNFRSF10B LY75 ZNF629 LIMK1 SUN2 TBCCD1 XYLT1 FUBP1 GNB5 MINK1 DNAJC16 VPS11 FAM13B HIRA ERCC5 CD40 ABCB7 TOP3B ANKHD1-EIF4EBP3 EEF1A1 S1PR1 ANKRD13C SYNE3 FLNB CXADR ZNF611 ARMCX4 SMC1A PLAAT4 LPCAT1 METTL8 ALDOC FAM168B ZNF506 TRAPPC9 UBN2 ATXN2L PCMTD2 TRAF3IP3 GRIP1 GALNT6 CKB AGL RIF1 EFCAB14 HDAC6 MTMR9 MGAT5 ATXN1L VSTM4 PBRM1 ZBTB3 RPRD1B DCUN1D2 TTC13 SLC13A4 DCTN5 AP1G2 GREB1 EHMT1 CCDC157 TOP1MT PIKFYVE OGDH HMBOX1 PACS1 CS VPS52 HPS5 PIK3R6 STAMBPL1 TCEANC2 CHST7 SLC26A11 PITPNM1 DNAJC27 DHX9 ICAM4 HNRNPUL2 NKG7 SINHCAF LY6G5B SHISA4 RPS29 AXIN1 DSG3 KCNK6 PCSK1N PUM1 NEURL4 SELENON ASB14 POM121C DMXL1 IL17RD ZNF543 ZNF471 SRRM5 CHRM3 MAST4 FNBP1 CERK MS4A1 SZT2 SREBF2 GON4L IKZF1 HUWE1 MDM4 TNFRSF8 CLEC16A IRF2BP1 RIPOR1 EIF5A2 MMEL1 VIRMA RFC1 PPTC7 TMEM38B SLC43A1 DNAH11 DNMT3A ZNF436 ZNF862 RETREG3 RHBDD1 SAV1 ZBTB20 BCR TNKS TNPO2 ZMYM1 MAN2B1 ZMAT3 STK11IP DIS3 PPP4R3B LRRC37A VPS50 FAM20B RAB12 ZNF595 AHDC1 ZNF605 DENND4A GPRIN3 ERMP1 RPS8 CMTM8 PKD2 ZNF426 CLEC10A ZFTRAF1 CENPB ERC1 RALGAPB ARHGEF6 HECTD4 CES2 UBR3 INCENP VPS13D RAB3B ZNF268 DLST WHAMM PTPN9 NPHP3 RPS21 SGSM3 LENG8 CC2D1B ZNF639 CD19 TMEM218 CREBL2 MAP4 CNOT1 CSTF2T AS3MT PIBF1 RPL38 PDXDC1 MBLAC1 PRR5-ARHGAP8 L1TD1 KIF3B PCDH11Y SNX24 NR2C2 SETD1A ARHGEF7 PTGR3 RPLP1 SRRT RECQL5 FBXW11 SFSWAP ZNF25 POMT2 MAPK8 RNPEPL1 SEC23IP TEP1 FTSJ3 NFRKB OPRM1 RPS20 THAP11 BHLHE40 RNF4 AKT1 ABCF3 TAGLN CHRAC1 NSUN2 EIF3B SCAF8 EFTUD2 POLR2B CILK1 FAM161B GPATCH8 SEMA3E WDR19 TSC1 PLEKHG2 USP47 PEX5 FCRL2 MLLT10 UFL1 ITPR1 RPL7L1 CARM1 WDR35 VGLL4 CRTC3 TGFBI TRAF3 NADK2 PVR CBFB ZFHX3 RALGPS1 MED10 SLC39A4 NLN KIAA0586 EXOC2 TBC1D9 EDC3 NPHP4 DNAJC21 EPPK1 RPS11 GDF11 ZNF587 C18orf54 ZNF433 CTPS2 FRS2 TNRC6B SCAI SLF2 ACSF3 ZNF619 RBAK CEP104 SMARCC2 DAZAP1 ZNF747 SLC35B4 ZNF721 FUS ZNF460 NUDT13 SIDT2 MGAT4A RPS23 PHACTR4 ARL17A AP2A2 HACD2 UTP14C AASS RBM12B ALKBH7 RPS10-NUDT3 ZNF718 CENATAC IARS2 UBA52 DIP2A BRAT1 DNMBP STK10 USP31 SLC26A2 AGPAT3 SWAP70 FBXO45 EBF1 SMARCA2 BIRC6 CEP120 RPS27A LTN1 SSBP3 HDAC9 SULF2 KIAA1191 SNX30 PDK2 RASAL3 RPS25 ACTR8 TCF20 MTHFSD TMEM170A CAMSAP1 TATDN2 L3MBTL3 ZNF419 EPN2 SUFU MSMP SERPINB9 TTYH3 MYO1G PKD2L2 ZNF318 PCM1 ATP2B1 CNTN4 YEATS2 ZBTB33 DCTN1 GRK3 IL2RA TNFRSF9 EIF4ENIF1 AK3 NBEAL1 CCR3 ARHGAP31 MRGPRX3 SRCAP CEP68 ZNF414 CRX ATXN2 MCOLN2 CHTF8 TMEM181 CARD9 RFX1 UBE3A UBAP2L RPS27 DTWD2 LDLRAD4 TRIM66 RABGAP1 ERCC6L2 ZBTB38 NCAPD2 LRCH1 KDM4C PIK3R2 SHISA9 PPARD LRCH3 MOSMO NOTCH4 LRP1 DCAF7 LNX2 ATP10D FLNA ABHD17A VPS41 SLC11A2 GBF1 CRAMP1 EEA1 NNT YES1 MED14 DENND6A MS4A7 RABL3 AASDH API5 ZNF473 VASH1 MACF1 MAVS HNRNPL SCRIB PSKH1 DCAF5 CHD4 MYO1E SMURF1 TEX261 ARMH3 IFT88 BAHD1 BAG5 DMWD DSTYK MTMR12 ZNF526 PABPC1 FKRP TAF1 TECPR1 TBC1D22A ADNP2 CCDC122 FOXK1 MTMR7 LINS1 SMARCC1 RPS12 SDHAF4 TAF2 GOLGA3 RAPGEF6 APC2 NEB FCRLA XKR9 TRAPPC11 ASTN2 NBPF12 TRRAP IKBKB PLAGL2 RALGDS SMARCAL1 DDX46 BNIP3 AP4S1 ZCCHC8 PDE6G BLK RGPD3 A1BG VPS36 QSOX2 CXCR5 ARL17B TUT4 HNRNPUL1 NCOR2 IFT122 NFXL1 CDK13 BTBD9 ALDH6A1 MTA2 TRAPPC12 REXO1 ZNF335 ZNF260 RHOBTB3 GANAB ABCA5 RAB29 RPL37 EMSY ZNF668 IL18BP RPRD2 ACLY MSH6 TRAPPC10 NUDT3 CDYL HERC1 BRD1 RPL27A GALNT11 SLC35E1 BANK1 AFF3 ZDHHC21 BTAF1 MAN2B2 RANBP6 LDB1 PLOD3 NIPAL2 PRICKLE1 ATP8A1 MED1 THOC2 PAXIP1 PIK3R1 HTT POGZ RPL30 SAP130 FCF1 SLC46A2 TRERF1 RPS6 LRRC8C VHL SUPT5H HERC2 PABPC3 KIF16B PITRM1 HDAC1 ZFAND4 VILL MRC2 SPTBN1 RNGTT PDSS2 C5orf24 CAPRIN2 WASL PLEKHM2 SNX9 SRSF5 MCM3AP CTCF RAB15 FASN PDZD2 LDHAL6A SART3 PLXND1 KLF2 MAL BACE2 TTL AP4E1 RREB1 HCFC1 PELI3 BBS5 CYFIP2 SLC4A2 INTS1 SCAMP4 CDC42SE2 EIF3A AQR GTF2IRD2B DAAM1 PPP4R3A TP53BP1 SENP3 PDPR BMP8A HECTD1 NFIC HOMEZ CASS4 ARID2 LMBRD2 PIK3R4 LNPEP KHDRBS1 MFHAS1 ARFGAP2 PIGN MAP3K12 LRRC37A2 ATP1A1 SH2B3 KANSL1 STEAP2 DYNC1H1 PKIB ALS2 FOXJ2 REV1 CHD9 COG7 EEF1D SYNE2 SLC39A13 NCEH1 ATF5 NAGS RAD54L2 KSR1 DAPK1 WDCP ZNF169 AKT2 TSC2 ARID1B INVS BAZ1B TNFRSF10A MAPK8IP3 AMMECR1L YTHDF1 ZNF236 VPS35L GATAD1 FCRL1 PAX5 GNL3L PRR5 SDE2 ATG2B RAPGEF1 ZNF708 PPP2R2D SFMBT1 TBX19 C10orf88 P2RX7 PDS5A FOXJ3 ZNF398 HS6ST1 PCNX4 EML3 ZNF710 WDR44 APEH OSBP ZNF736 SLC25A38 KDM5C CRACR2A ICE1 JAK1 MAP2K7 TMEM102 CCNJ EVI5L RNF38 ZNF7 BTRC PRDM4 EXOC3 VPS53 TOP2B AAK1 GLUD1 ZBTB35 BLTP2 CUL5 GNE LIN7C TBC1D5 ZNF507 ANKRD42 EZR DDB1 LATS1 ZBTB6 CYB561D1 HNRNPM ZNF490 ZNF451 AACS TMPPE DPP9 MTHFR

Column: 12985_2022_1930_MOESM3_ESM.xlsx-only_sepsis_up-gene_id
Caption: showed the highest upregulation in the COVID-19 cohort, followed by MRPL24 and MRPS12 (Fig. **3**)  Additional file 3. Table S3
Genes (891): IGF1R LSM14B VPS4B SRF MED13L CSDE1 SEC23A CALM1 RASA2 ALDH5A1 LDB3 H4C3 SCYL2 BMP2K PTPRJ NF1 IPMK MIMS2 TBCB ATF7 FAM114A1 CPSF7 VPS8 PI3 RPS9 GASK1B ABAT SPRY1 KLF13 ACTR3C MNT SDCCAG8 IRGQ ALAD GYS1 HAGH CXorf38 PDK1 USP38 OSBPL11 PIN4 ACIN1 SLC8B1 HDGFL2 USP34 MAPK7 NR3C1 KIF1C ENTPD4 PRKCSH RAD23A PTP4A2 INTS3 USP7 CDKL5 WWP2 NCOA6 SYNE1 VPS54 LSM14A CD93 NEDD4 RAB14 SF3B1 CNOT11 UBR4 KMT5B CDV3 CDC50A NXF1 EIF4EBP2 HCFC1R1 SLC35F5 VAMP4 TBC1D3L TRPV2 PTBP3 TRAK2 SNTB2 ARHGEF12 ARMH1 PRDX6 HNRNPU NEK9 PIM1 BCL2L1 PABIR1 CBL RBM10 TENT5C RFLNB GAB3 DR1 SLC1A5 RASA1 ADD1 KMT2B PHF2 SETD2 RPS17 PPP6R3 CHFR UGGT1 CAT ARID1A HNMT RBM14-RBM4 TRIM33 FHL1 SLC4A1 ACTR2 CDK12 TDG CLASRP ZFYVE1 F13A1 GPX1 KIDINS220 AP3B1 DCAF6 NUP98 MTMR10 CPEB3 JOSD1 CREB1 GMPR STAT5A AMFR IGF2BP2 ADGRE1 DOCK2 KPNA1 MPZL2 RPL21 TGFB1 POLE4 HECTD3 MORC3 BAP1 CASZ1 STK35 ABCB10 BRAF DNASE1 KDM2A GUCD1 EP300 GSK3A BICRAL SLC46A3 DIAPH1 CCNI PRR14L RANBP2 MBP FAM107B TRIM23 FUNDC2 SIGLEC10 TXNRD1 NCOA1 MMP24OS LEMD2 TRIO ATPSCKMT UBE3B USP12 TFR2 IGF2R UBE4A F8A3 ZC3H4 RRP12 RAB40C IFT52 MICAL2 AZIN1 UBA1 HIPK2 FBXO9 RNF111 LAIR1 EIF4G2 NFAT5 E2F4 ATXN3 LGALS3 ASPHD2 NFIA SH3KBP1 MAPKAPK3 NDST2 USP49 ARHGEF2 FXR1 ZNF687 PDCD6IP MED13 WARS1 GPR146 DCAF12 PCBP2 ENDOD1 UBE4B ECPAS GSPT1 VCL ZNF641 NLK KCTD20 CSNK1G1 PBX1 BUD13 TUBB3 ZNF518A ARRDC4 TRIM13 MRTFA CTSZ POLK KCNH3 ZNF592 ATAD2B QNG1 RAB4A BAZ2A F8A2 C21orf91 ADD3 CYBRD1 SH3BP5 CLINT1 TESC RGL1 PAPOLG LTBP2 TBC1D3 USP6 HERC4 FAM110B CDKL1 KDM4B PIK3C3 LAMP1 CMIP FCHSD2 BACH1 MPZL3 STK11 BRD8 ARCN1 ADIPOR1 TUBB2A ZNF292 MON1B IREB2 UBB BLOC1S6 ANK1 SP2 WIPI2 KIAA2013 DHX8 SESN3 GPR132 CRKL BTF3 UEVLD SLX4IP PPM1B DGAT1 RPIA ETHE1 PTPRC NRG1 P2RY14 RPL17 STAG1 XIAP ANKRD11 LYPLA1 TPRG1L TOPBP1 PRDM2 RMND5A TPGS2 CEP295NL RERE TP53INP2 EPC1 KLHL6 TCP11L2 EML2 AREL1 GFOD2 AGGF1 ZBTB48 FNBP1L MAP3K1 TOPORS DICER1 CSNK2A1 FLII TMEM131L RNF41 ZNF407 AIDA HIF1AN UBL3 ABRACL ZFP36L1 METTL22 GAK ZNF24 OTUD1 COPA RAB11B ZNF217 CDK19 MYO9B KRT1 UBE2E1 MAGI3 CLASP1 TBC1D3H GPI SGSH BICD2 VCP PLCL2 RNF2 TRAF6 DGKD NADSYN1 PRRC2C USP50 DNAJB14 RGP1 CHST2 UFC1 NR6A1 IMPA1 GTF2I PTTG2 FAM168A CASTOR2 MAP2K1 NUP50 LCOR ZNF189 USP22 TNFRSF10D TBC1D2B TAB3 CYBB OSBP2 KIF21B INPPL1 NIBAN2 EIF2AK1 GDF15 ITSN1 ATL3 ZNF654 LILRB1 ZNF254 RAB3GAP1 CDC34 SAMD4B DOCK5 BTG2 TMED7-TICAM2 RTL8C ZYG11B KCTD9 HDGFL3 KLHL18 LIN54 SLC25A40 RPS3A HSCB SETDB1 PROSER1 TLN1 ZNF780A MIDN SPINT2 CSNK2B CTNNB1 DLG4 TMOD3 RAPGEF2 ITPR2 CERS5 UBE2I PLEC RGCC DPP3 ACBD5 TSTD2 SOD1 ATP7A IPCEF1 CLCN3 UBA6 GOLGB1 DHX40 ALG13 BCL2L13 ATXN7 SLC25A28 KCNMB3 ZBED1 TIAL1 NCBP3 ABHD17C CEPT1 KEL ABCC5 TFRC RUBCNL SRRD TTLL3 PGAP6 MBNL3 CNOT6 ZNRF1 TYW5 ZSWIM8 NRM H6PD BRD4 CTDSP2 DVL3 PRKACA HEATR5A RPL39 DOCK11 PLD2 AK9 MLXIP GOLGA2 ZDHHC7 SEL1L CNIH1 RPL23 KCTD2 CCP110 DHCR7 KAT2B RHOB ASXL2 KLHL5 SAFB MSH3 THRAP3 RNF40 TANGO2 TMEM86B LTBP1 MAP3K13 OTUD5 NCOA3 DHX16 EXOC5 HSD17B12 SLAIN2 KDM5A VPS13B NBR1 TBC1D3K CCDC88B TIRAP UBE2M SFR1 TGM3 STX16 RIC1 ARIH1 CDK11B KIF13A EXOC8 PLAGL1 ZER1 NLRP3 TIPARP PPP3R1 KIF3C RUNX1 DIPK2A FBXO3 STRADB LARP4B BAG6 FAM114A2 REL SYCE1L MSN JMJD1C ZNF638 OTULIN FBH1 PRKAA1 EHBP1L1 LRRK1 LY75-CD302 TLNRD1 KMT2C RIOK3 CGGBP1 CDC37 GRIP2 KMT2D EXTL3 BBOF1 KLHDC10 FOXO3B CEP83 MMUT MBD2 TTC33 ASB7 UBQLN2 EGR1 MKRN1 TNRC18 AVIL POLR2A TBC1D14 BCL2L11 MYOF TMEM87B TMED7 PFN4 LARP1 WBP1L TCF7L2 PABPC1L RAB2B NECTIN1 ASGR1 RNF14 GATAD2A PCMTD1 HOOK2 RIPOR3 MAML1 CDKN1B CDC42BPA EPG5 MBD6 NCKAP1L SLC35A5 RGS10 ZBTB22 STAM TMEM45B ANTXR2 PARP4 CR1L HIPK3 WDR45 PIP5K1A CPT1A AHCTF1 ZDHHC2 ZCCHC3 RNF115 SCP2 MCC TRPS1 PRKAR1A TSR3 UBE2O TMEM131 LEPR SLC15A3 ATG13 MARK4 SREK1IP1 RB1 ITCH ACSS2 STK38 MAP2K2 CREBBP NCOA2 HERPUD2 CYB5A SLC25A24 ROGDI MFSD2B INPP5K C9orf78 HOOK3 IQCE MBD5 ABCC4 C4B_2 TOMM7 MAPK6 PEAK1 TSPAN5 TBL1XR1 RNF123 SNRNP48 FAM50A PDLIM5 CIC PRDX2 CEBPZOS POLR1D GGA3 DUS2 DYNC1I2 ZNF768 FKBP15 CNPPD1 IL1RAP DPP8 SLC48A1 TSHZ3 SETD7 AGPS HLTF TBC1D3C SART1 AKAP13 CEP135 TRAPPC8 COG5 CTSS ST13 PHYKPL RPL31 E2F2 RAB6A TYK2 CAMTA2 TRIM58 ERBIN HDGF ARHGAP4 ZNF646 INO80D TGOLN2 BAIAP2L1 WDTC1 ELOF1 SNCA KAT6A YBX3 YTHDF3 CCDC149 ACTN4 APP FAM89B PCF11 NRAS RNF20 ELF2 MYH9 MGRN1 LDLR SFXN1 NCOA4 TACC1 FBXO34 ZDHHC5 ZMYM2 ARNT FZR1 GNAS C4B CYP27A1 BSG F8A1 SYNJ1 JAM3 AP2B1 KLHL15 MMP24 PIK3CD PRKCB ATP2C2 GNB1 VPS28 ACP2 HIVEP1 RLF RPL9 AP1M1 ACSL6 PTPN18 CPT2 ACP3 XRN2 INAFM2 GXYLT1 HPS1 NAPB SETD5 KLC1 ARFGEF1 MSS51 COPS9 ARHGAP30 CAPN3 IDS PIP4K2A KATNIP IPO8 MYH10 BAG4 WASHC2C CD99L2 PPP3CB STK4 VCF1 SH3BGRL2 RC3H1 NUDT19 ITGB5 FAHD1 TGFBR2 EML6 SNX15 CEP350 SPPL3 RHOU PAPSS2 SPTB ANKRD28 ZFP91 RPL41 MARF1 ZNF552 RBMXL1 PRKAR2B AGO2 LST1 OPA1 LOXL1 HK1 ST6GALNAC4 SETD3 AK4 AMPD3 CUL3 C5orf22 ELOB RAB11FIP2 MXRA7 PUM2 ZNF282 DDX6 FLCN GID4 RC3H2 COX20 TNKS2 EFEMP2 IQGAP1 HUS1 KIAA1586 LMBR1 SEC14L1 FRMD4B PEDS1-UBE2V1 CASKIN1 PLEKHB2 SIPA1L1 ATP2B4 PLEKHA3 SNX19 TBC1D3F NDRG1 TBL1X TRIM8 NSF RIPK1 DENND4B PSME3 NCK2 STRN TMEM63B MAFK SBNO1 ABL2 NXT2 NOTCH1 BCAS3 UNC45A NDUFAF7 UBXN7 CDH26 NCOR1 PRPF38A CD302 MED20 FURIN GPAT4 PHLPP1 ARMC8 PDE4D TFDP2 CHD2 FBXO30 TTC7B MIB1 KLHL28 ADAM10 LYZ GCLC KCNRG TENT2 GPATCH2L UBE2V1 GBGT1 WASF2 NCKAP5L STIM1 FAM117A CEMIP2 SMG1 ATP6AP2 MXI1 SELENBP1 ZKSCAN1 USF3 KDM6A DYNC1LI2 PDS5B SIGLEC7 NPLOC4 SPEN ARHGAP6 SLC39A9 PP2D1 NUP153 SPTY2D1 GALC TP53BP2 RBM38 MYO5A ZEB2 GALNT1 TMOD1 GOLPH3 AP2A1 BABAM1 PNPLA6 AFF4 WDR37 TAPBP PITPNA AP1G1 SLC14A1 GDAP2 RAB3IP UBR1 PLEKHA2 PRMT2 ANKRD27 NRDE2 SON USP9X CLTC SLK SUSD1 BCORL1 FCHO2 APH1A PITHD1 FAM219A DOCK8 TMCO6 LRSAM1 TANC2 DYNLT4 CORO7-PAM16 SLC31A1 ANKDD1A TUBB2B ATP13A3 LMTK2 PRRC2A PRKAR2A PSME4 IPPK GALNT10

Column: 12985_2022_1930_MOESM3_ESM.xlsx-only_sepsis_down-gene_id
Caption: showed the highest upregulation in the COVID-19 cohort, followed by MRPL24 and MRPS12 (Fig. **3**)  Additional file 3. Table S3
Genes (717): PUM3 EPHB6 TMEM263 MRTO4 ANKRD16 KLRD1 ATXN7L2 TSEN15 PSEN2 PPM1K RBBP7 ZNF324 TMA16 RNASEH2B MRM2 DDX50 TOE1 PEPD PDCD2 BCS1L PTGES3L-AARSD1 CENPK GRWD1 AHCY ZNF674 RTN4IP1 RMND1 SPNS1 FARSB RNPS1 PUF60 SMDT1 ABHD12 TIMM8A SIK2 XPNPEP3 EIF5B PSIP1 UBAP2 LACTB2 IMP4 NICN1 RP9 SP140L ANGEL2 ARMCX5 ATAD3C TRIM59 RBM43 MNAT1 SLC5A6 ORC5 SIGMAR1 FLVCR1 KLRF1 CCND2 MVD GPHRB NIP7 NEK8 IDH3B MTMR2 ZNF468 DCTPP1 SFXN3 PRMT9 TOMM40 BORA FAABTP VARS1 CAPS PMS2 PHB1 SPON2 MRPL38 C11orf21 TIMM22 SESN1 GPHRA MFSD8 CHCHD10 MIDEAS PAAF1 CAAP1 RPAP3 TIMM9 LGMN KIF22 HADH NSMCE4A FAM234B OGFOD3 ZNF253 SH2D1B PARP16 ZNF446 THOC3 ALG9 SCAMP3 CENPV MRPL45 SLC35B2 SRSF6 MSTO1 WDR18 BAG2 DNASE2 MZT2A GNGT2 GPN1 ANKMY2 DPH1 SLC2A13 PNPT1 ZFP69 UMPS POLD2 THRA TAF6L TXLNA ACOT1 TIMM44 PNOC CSE1L PNO1 MIEF2 COA4 BUD23 MRPS25 WEE1 RNASEH2A FOLR2 ERCC1 CNOT9 TMEM160 TFAM HEATR3 FTSJ1 FDX2 AMIGO3 FXYD6-FXYD2 GOT1 CXXC1 TSPAN3 NBPF15 FANCD2 C19orf47 RIOK1 FGF5 SERPINF1 SNRNP40 PTER PDCD2L PRMT3 KIFAP3 HMGN3 SSBP2 ZNF296 TADA2A ENOSF1 ACADS SLC66A3 NUP42 ZNF440 DRC2 UHRF2 AP5S1 WRAP53 LDAH UTP4 POLM ZSCAN26 RWDD2B CTPS1 ALG1 SLC2A11 SMC5 MRPL43 GTF3C1 CPSF4 APOBEC3F TOP6BL CEP41 FBXL14 SLC25A17 ANTKMT TADA1 SNU13 PRIMPOL TMX2 ATAD3B UFSP2 OSGEP STARD7 ZNF555 NOC4L GMPS GPBAR1 SAAL1 SYNGR1 ERCC3 SLC38A7 CEP44 MTFP1 GIMAP7 CDK5RAP1 MECR MRPL9 ZNF561 METTL1 SRM ADA ABCE1 ILKAP CD180 SNRPA AMIGO2 FASTK MROH8 POLD1 AQP3 MTHFD1 RANGRF RRP1 ELP6 EEF1AKMT1 ATP5F1D ICAM2 C12orf43 TUBG2 ZNF766 FOXP1 UTP15 PRIM1 WDR76 PRF1 SLFN13 PORCN ZRANB3 IFT43 VPS45 TAF6 POLR3D P3H1 SF3A3 NBPF11 CISD3 TTC4 EXOSC9 ASF1A SUPV3L1 SLC33A2 NPRL2 SLC27A4 ANXA6 CHST12 PUSL1 ALG3 RSL1D1 PWWP2B PLAAT3 PPIE NMRAL1 RABGGTA L2HGDH NT5C CCDC28B NDUFV1 MICOS13 GNL1 NIT2 METAP2 SMC2 HMOX2 CLCC1 NOC2L MTAP NHERF1 PTRH1 USPL1 CENPT DYRK1B MIMS1 TRAF2 GLO1 NDUFAF4 NARS2 RRM1 DLAT CTLA4 PPP5C PLD3 ELP5 NUBP2 ESF1 BCAT2 SCFD2 TRAP1 MTG1 PYGB EI24 SNX5 FANCE MRM3 HOPX CFAP20 NOSIP BIRC3 MRPS12 ORMDL3 PWWP2A TIMM50 DCP1B MRRF PLA2G4C PAQR7 RITA1 TSFM ZDHHC24 NFS1 NAA15 BLMH IFT74 RASSF1 RPP30 MRPS2 AIP ECI1 ENGASE CNOT10 URM1 UQCC1 ERMARD TLR7 TSR2 ASB6 THOC6 IL12RB1 CBY1 NOD1 ACD ZNF136 CAMKMT TGIF1 E4F1 HNRNPH1 PBDC1 ALG12 GPS1 CASP8AP2 KLHDC3 TRIM26 FARS2 CUTA BTN3A3 MRPS24 MIGA2 RUVBL1 SLC25A42 RNF26 RPUSD3 DIPK1A FGFBP2 EXOSC2 SSRP1 TDRD3 NELFCD DTWD1 PPAT RPP25 ABHD6 ITPA BLOC1S4 TECR CAPN2 PDRG1 HSD17B10 HOXB2 INTS7 TEDC1 AMDHD2 ZDHHC4 FN3KRP OSBPL5 ELAC1 TARBP2 BUB3 ZNF600 CCDC6 PIGU MEGF6 ADGRG1 PYCR2 CHTF18 GCDH FAM76A LMNB2 C8orf82 FBXO4 MRPL19 GALK2 METTL3 ADAT1 FAM3C UBA7 SRR CIAO3 DKC1 GRAMD1C CHAMP1 UAP1L1 CHLSN ATP5MC1 GSTP1 ZSCAN32 CDK4 IPO4 SOCS2 WDR4 QDPR ACTL6A GAR1 ECHS1 MAML2 NAE1 PBXIP1 FAM174C ATXN7L1 SH2D2A TDP1 MAGED1 CCDC25 SETD4 ZNF584 N4BP2L1 HEXA MON1A SLC52A2 ATP13A1 NXT1 HSPBP1 IDE APOOL XPA PRR29 TTC7A UBE2E2 HDHD5 PRKRA RRP7A NLRP2 GPR25 MLLT11 SLC2A8 CUL1 CCDC66 MLST8 CEP128 PACC1 SMAD5 KIFBP MTO1 METTL13 TFB2M KLHDC4 CEMP1 POGLUT1 CFAP298 ZNF14 THOP1 MAGEH1 ZNF816 PWP1 JMJD8 PPOX DDB2 CLPP TSPYL2 TMEM156 BET1L DCXR SIVA1 NHEJ1 MTLN ZNF816-ZNF321P TVP23C-CDRT4 MPV17 METTL2A DHRS4 PRKAG2 KLHL26 B4GALT7 QPCTL DOLPP1 NHP2 CLNS1A SLC25A30 ALDH18A1 ANXA2R OXCT1 MRPS9 ALKBH3 KLC2 ADCK5 NAGLU U2AF1L4 TMEM129 NDC1 TMCO4 ALDH1B1 ATRIP THAP3 ALG8 PLPP5 GTPBP8 RPP21 GTPBP4 HSPA9 PNPO CHADL DNPH1 CTU2 DPH2 APOBEC3C XRCC6 EXOSC7 ZFYVE19 CCDC86 G3BP1 RINT1 SAC3D1 RNASEH1 ZNF593 FLAD1 ATAD3A MCUB GLMN NOL4L SARS2 PDCD1 OAZ3 TMEM18 CES4A SYNCRIP BTLA SLC9A4 MRPL4 ASF1B RBM4B ARMC6 FAM162A CCNB1IP1 RDH14 PEX3 IQCB1 HYI LIN52 GFER MRE11 PLPP6 DOLK NPM1 GABPB2 PMS1 USP21 NUDT15 SRP68 TFB1M DOK2 METTL17 AEN RUNX2 PIGM POLE3 LIAS CENPL HBZ TRUB2 SLC35C1 TTC5 GORASP2 PALB2 MRNIP THOC1 CHD1L HACD3 MRS2 MTPAP SMYD2 EIF3G AKR1B1 COX10 RABL6 TMEM186 RPAP2 GATD3 DDX20 KYAT1 MIER2 RELL2 MRPS18B RAB30 ICMT FARSA RRP9 SAE1 LYAR POLR2D TMEM259 NUDT14 COX11 ZW10 THG1L ANAPC2 C1orf216 URGCP-MRPS24 POMZP3 TARS2 BOLA1 GSS AAAS EEF2KMT SHLD2 CDCA4 MRPS26 PEMT ZNF581 UXS1 TMEM147 PTP4A3 MRPL24 SPRYD4 DHODH TYW3 SAMM50 PAK1IP1 PRPF31 CYB5B UACA EFNB1 MCM3 RNF121 LUC7L2 EFCAB10 POLR3H KLC4 ZKSCAN4 MRPS30 PLEKHH1 LAGE3 FUT8 PMM2 HINT2 MRPL57 SLC30A5 ARMC1 LMLN DNAJC2 PLCD1 CST3 WDR75 HIRIP3 TEX264 LEPROTL1 EBAG9 FASTKD4 PRPS1 GOT2 PI4K2B FBXW9 DNAJC18 POP5 RETREG1 CIAPIN1 WFS1 CASP6 CRELD1 SET PINX1 FAHD2A SUV39H1 MRPL49 VAMP2 M6PR HIGD2A MCRIP2 BBS4 RPP38 ANKRD39 SPRYD3 SDHAF1 MAGOHB DVL2 UPF3A NTMT1 MIF4GD MPHOSPH10 RPAIN PSMG4 DNAAF2 KANSL2 BZW2 LOC728392 MRPS35 COA7 L3HYPDH SLC35D4 MSANTD4 ASTE1 RAD18 SMYD3 ARL2BP ZNF707 MRPS34 MRPL2 RRS1 NAXE

Column: 12985_2022_Article_1930.pdf-6-BCL2
Genes (13): MCL1 BAX CYCS CASP8 CASP3 CASP9 BAD APAF1 BCL2L11 BCL2L1 BAK1 BBC3 CASP7
